Paper: PMC7818249
Gene lists read by software from the paper's tables and supplementary files (Rummagene). Names were converted to human gene symbols, whatever the organism studied; row order is not kept.

Column: PCMR-34-136-s012.docx-0-Genes
Caption: respectively, interrogated 238 mutations in 19 genes and 72 mutations in 20 genes (see **Supplementary Methods**)  Supplementary Methods  Click here for additional data file
Genes (19): ABL1, AKT1, AKT2, BRAF, CDK4, EGFR, ERBB2, FGFR1, FGFR3, FLT3, HRAS, JAK2, KIT, KRAS, MET, NRAS, PDGFRA, PIK3CA, RET
